Paper: PMC12402538
Gene lists read by software from the paper's tables and supplementary files (Rummagene). Names were converted to human gene symbols, whatever the organism studied; row order is not kept.

Column: 41467_2025_63527_MOESM3_ESM.xlsx-Supplementary_Figure_1-Ref
Genes (12): FAU, PSMD1, RPS13, RPS16, RPS19, RPS20, RPS21, RPS23, RPS24, RPS25, RPS26, RPS5
